Paper: PMC12129357
Source: Rummagene, which extracts columns of genes from supplementary tables. Genes are given as human symbols even where the study used another organism, and not in the table's order.

Column: pone.0321711.s001.xlsx-Overview-Comparison_of_population_diversity
Genes (9): ATP5PF F10 F2 F3 F5 F7 F8 F9 GRN

Column: pone.0321711.s002.xlsx-Overview-表3_算法性能比较测试结果; pone.0321711.s003.xlsx-Overview-Comparison_of_the_ability_to_escape_local_optima
Genes (8): ATP5PF F10 F2 F3 F5 F7 F8 F9
